Paper: PMC3326641
Gene lists read by software from the paper's tables and supplementary files (Rummagene). Names were converted to human gene symbols, whatever the organism studied; row order is not kept.

Column: v1.xml-Table_4-Kinase
Genes (28): IGF1R AKT2 AURKA CAMKK1 ITK MARK2 AKT1 FLT3 CAMK2D FGFR2 AURKC CAMKK2 FLT1 AURKB FYN CAMK1 CLK2 LYN FGFR1 AKT3 CAMK1D CHEK1 CLK1 MARK1 DDR2 CAMK1G CAMK2B BLK

Column: v1.xml-Table_4-Kinase_1
Genes (25): YES1 MAP3K9 RPS6KA4 TNK2 SYK PDGFRB PIM1 MAP3K11 PRKG1 MET STK25 PRKD2 SIK2 SRC NUAK2 RPS6KA1 SLK PDK1 MARK3 STK3 RPS6KA5 PIM2 KDR PAK1 RPS6KA3
